Gene lists read by software from the paper's tables and supplementary files (Rummagene). Names were converted to human gene symbols, whatever the organism studied; row order is not kept.

Genes (5): C2, C4A, C5, C6, C7
Column: v1.xml-Table_1-Level_of_lesion

Paper: PMC9208274
